Gene lists read by software from the paper's tables and supplementary files (Rummagene). Names were converted to human gene symbols, whatever the organism studied; row order is not kept.

Genes (33): ATG5 BCL2L1 BNIP3 BNIP3L CITED2 CSNK2A3 EIF2AK3 FOXO3 FUNDC1 GABARAP GABARAPL1 GABARAPL2 HIF1A HRAS MAP1LC3A MAPK9 NBR1 OPTN RHOT1 RPS27A RRAS RRAS2 SP1 SQSTM1 TBC1D15 TBC1D17 TBK1 TFEB TOMM7 ULK1 USP15 USP30 USP8
Column: rmdopen-11-2.nxml-Table_1-Unnamed_1

Genes (27): AGRN CMPK2 DDX60 EPSTI1 IFI27 IFI44 IFI44L IFI6 IFIT1 IFIT3 IFITM3 ISG15 LAMP3 LY6E MS4A4A MX1 OAS1 OAS2 OASL OTOF RSAD2 SIGLEC1 SPATS2L TTC21A XAF1 ZCCHC2 ZNF684
Column: rmdopen-11-2-s001.pdf-22-GBP1P1

Genes (37): AGRN ANKRD22 ATF3 BATF2 CCL2 CCL8 CMPK2 CXCL10 DDX60 EPSTI1 ETV7 GBP1 GBP6 HES4 IFI27 IFI44 IFI6 IFIT1 IFIT3 IFITM3 ISG15 LAMP3 LY6E MS4A4A MX1 OAS1 OAS2 OASL OTOF PDGFRB SERPING1 SIGLEC1 SPATS2L TTC21A XAF1 ZCCHC2 ZNF684
Column: rmdopen-11-2-s001.pdf-23-Mito_Cluster

Genes (36): AGRN ANKRD22 ATF3 BATF2 CCL2 CCL8 CMPK2 CXCL10 DDX60 EPSTI1 ETV7 GBP1 GBP6 GSTT1 HES4 IFI27 IFI44 IFI44L IFI6 IFIT1 IFIT3 IFITM3 ISG15 LAMP3 LY6E MS4A4A OAS1 OAS2 OASL OTOF PDGFRB RSAD2 SERPING1 SIGLEC1 SPATS2L XAF1
Column: rmdopen-11-2-s001.pdf-23-Mito_Cluster_1

Genes (54): ABHD12B AHI1 ARG1 BMX CD69 CEP120 CEP85L CYP26A1 CYTIP DAAM2 DNAJB14 DNAJC3 ECI1 FAM177A1 FAM209A GPD2 GPR160 H3C6 HCFC1R1 HEY1 IFNG IGF2BP3 IL24 IL5RA INSL3 KANK1 KCNAB1 KLHL14 KPNA5 MAD2L1 MRPL1 MTFR1 MYBPH NFIX OLAH OLIG2 ORC4 PFKFB2 PKD2 PLAG1 RAB18 RNF175 ROCK1 RTN3 RUMY2 SPRYD3 ST3GAL4 SYN2 TEDC1 TIPRL TMEM119 TMEM135 ZNF333 ZNF558
Column: rmdopen-11-2-s001.pdf-43-DNAI7

Genes (56): ANKRD34B APOBEC3A ARHGAP24 BMPR2 BOK BPNT1 C4BPA CA4 CACNA1E CACNG6 CAPN5 CCDC28B CDC20 CENPK CFAP58 DDX11 FAM135A GAB1 GJC2 HAT1 HNMT IDO2 INKA2 ITGAX KCNJ15 KDM5C LMNA MAML3 MAPK14 NDUFAF6 NLRP6 NR2C1 ORM1 PGBD2 PI16 PIP4P2 PLXDC2 PMP22 RSF1 SLC25A22 SLC26A11 SLC30A1 SPIN4 TMEM106B TMEM260 TMEM88 TOR1AIP2 TPST1 VEGFA VMO1 VWF YME1L1 ZBTB16 ZNF254 ZNF429 ZNF580
Column: rmdopen-11-2-s001.pdf-44-YEATS4

Genes (56): ANKRD22 ANXA4 ARMCX2 ATXN1L CCDC136 CDK14 CEP41 CEP57 CLC CLK4 DHRSX EDARADD EFNA1 EOGT FAXDC2 FCER1A HDC HIRIP3 KAZN KCTD9 LIN9 LPCAT2 LYSMD1 MANSC1 MAOA NOCT NPEPPS NSUN7 NUCB2 ORM2 P2RY11 PDK4 PIM3 PLIN4 PRUNE2 PTPRK RNF19B SCML1 SLC22A4 SLC26A8 SLC37A3 SLC39A9 SPINK8 SPP1 STK3 TBC1D23 TNFAIP6 TREML1 TRIM51 TRIM9 UBA2 VPS13B VWA8 ZNF512B ZNF80 ZNF91
Column: rmdopen-11-2-s001.pdf-45-RPL9

Genes (47): ABCD1 ALDOC ARL5B ASF1B BAZ1A BSCL2 C5AR2 CCNJL CLEC4D COL9A2 CPA3 CPEB2 CPEB4 DDX17 DPCD DPM2 FBXO7 FLT3 GORAB GPATCH2 GPR146 GTSF1 HARBI1 HES4 HYPK IL23A JAK2 KEL LRRC41 MAF OSBPL6 PKD2 RAD51AP1 REPS2 RHOT1 RPS4X SEPTIN4 SLC26A8 SLC6A9 SLPI TAF6 TAOK1 VWCE WFS1 YME1L1 ZNF358 ZNF684
Column: rmdopen-11-2-s001.pdf-47-GZMM

Genes (46): AGER ANKRD22 BCAS4 BEX5 CASP5 CD163 CD248 CHMP5 CNTNAP1 CPLX2 CTSG DEFA4 FBXO9 FLCN GAMT GBP6 GSTT1 HEMGN HGD HLA-DQA1 HSD17B13 ID3 IDO1 IFI27 IFI44 IL23A KREMEN1 LENG8 LRRN3 MAP2K3 MS4A1 NECAB2 OAS1 RAB33A RASGRP4 RORA RUMY2 SAP30 SERPINA1 SFTPD SP100 SPATA13 ST6GALNAC3 TNRC18 VEGFB ZDHHC9
Column: rmdopen-11-2-s001.pdf-49-HS_543027

Genes (51): ABCA1 ALPL ARL3 ASMTL ASPRV1 CA6 CCDC17 CCL23 CD160 CD7 CD8B CLEC1A CMPK2 CXCL10 DCBLD1 DSC1 EDAR ELAPOR1 ETV7 GBP1 GPR155 H4C4 IFIH1 IFITM3 KRT72 LRRC26 LRRN3 MAP7 MERTK METTL1 MMP28 MPZL2 MT2A MYL4 NT5DC4 PDSS1 REEP6 RPS4Y1 RSAD2 RSPH9 SLC16A10 SNX29 TCF7L2 TMEM144 TMEM97 TMPRSS9 TNFRSF13B TPM1 VPS13B YJU2 ZCCHC2
Column: rmdopen-11-2-s001.pdf-50-CD8B

Genes (53): ANKFY1 ATF3 BATF2 CCL2 CCL8 CCR1 CDK5RAP3 CEACAM1 COCH COL6A2 CXCR6 CYP4F22 DDX60 EIF2AK2 EPSTI1 EXOG FEZ1 GBP1 IFI44L IFI6 IFIT1 IFIT2 IFIT3 ISG15 JUP KLRC3 LAMP3 LAP3 LY6E MAGOH MATK MS4A4A MXI1 NANOS1 NFE2L3 OAS1 OASL ODAD4 OTOF PLSCR1 RASD1 RPL3L RTP4 SERPING1 SIGLEC1 SPATS2L STAT1 TARP TIMM10 TKTL1 TNFRSF21 WLS XAF1
Column: rmdopen-11-2-s001.pdf-51-LRCH3

Genes (6): MX1 NRCAM OAS2 PDGFRB SERPINE2 TRIM69
Column: rmdopen-11-2-s001.pdf-52-TTC21A

Paper: PMC12020762
